Paper: PMC8393872
Source: Rummagene, which extracts columns of genes from supplementary tables. Genes are given as human symbols even where the study used another organism, and not in the table's order.

Column: cancers-13-03970.nxml--Pull-Down
Caption: us to identify as “hubs” the genes displaying the highest connectivity in each network. **Table 1**  Top 30 most-connected hubs in the PPI networksEGFRCTNNB1EP300CCNB1GRWD1POLR3BBYSLRPF2BAXCAV1NOP14PRKCDSNRPD1TRUB1WDR75DDX56RPA1LYNSRSF5UBXN7HEATR1SMARCA1LARP7TYMSKDM6APTPN23UTP3RRP15LRP1PTPN6
Genes (23): ACTA2, CAV1, CCNB1, CDK16, CDK4, CPS1, F2, FOS, IL6, KDM6A, MAP3K5, MAPK12, MAPK3, PPARG, PPP3CA, PTPN23, PXN, SHC1, SHH, SMAD3, SMARCA2, SRF, TNF

Column: cancers-13-03970.nxml--Pull-Down_1
Genes (27): A2M, ACTA2, ACTBL2, APOB, CDK16, CPS1, F2, FN1, FTH1, HNF4A, IL6, ITGAM, LRRK2, MAPK12, MAPK3, PNPLA6, PPARG, PTPN23, PXN, RHOV, SERPINE1, SMARCA2, TEK, TIMP1, TNF, TUBA1B, VTN

Column: cancers-13-03970.nxml--Transcriptome
Genes (26): ARHGEF12, ARHGEF3, CARM1, CDK4, FAS, FOS, HIPK2, IL6, ITGA5, LATS2, MAP3K5, OBSCN, POLR1A, PPP3CA, PTPN23, PXN, RHOF, SHC1, SHH, SMAD3, SNAI1, SOX9, SRF, TNF, VAV2, YWHAB

Column: cancers-13-03970.nxml--Proteome
Genes (27): BAX, BYSL, CAV1, CCNB1, DDX56, GRWD1, HEATR1, KDM6A, LARP7, LRP1, LYN, NOP14, POLR3B, PRKCD, PTPN23, PTPN6, RPA1, RPF2, RRP15, SMARCA1, SNRPD1, SRSF5, TRUB1, TYMS, UBXN7, UTP3, WDR75
